Paper: PMC12129600
Gene lists read by software from the paper's tables and supplementary files (Rummagene). Names were converted to human gene symbols, whatever the organism studied; row order is not kept.

Column: HIS-87-35-s001.docx-0-Supplementary_Table_1_Next_Generation_Sequencing_Custom-Designed_Multi-Gene_Panel
Genes (41): BRAF, CDH1, CDK4, CTNNA1, CTNNB1, DICER1, EGFR, EIF1AX, FH, FOXL2, GNA11, GNAQ, GNAS, H3-3A, HMGA1, HRAS, IDH1, IDH2, KEAP1, KIT, KRAS, MED12, MET, MITF, NRAS, PIK3CA, PTEN, PTPN11, RET, RNF43, SMAD4, SMARCA4, SMARCB1, SMARCE1, STK11, TERT, TP53, TSC1, TSC2, TSHR, VHL
